Source: Rummagene, which extracts columns of genes from supplementary tables. Genes are given as human symbols even where the study used another organism, and not in the table's order.

Genes (13): HDAC1, HDAC10, HDAC11, HDAC2, HDAC3, HDAC5, HDAC6, HDAC7, HDAC8, HDAC9, SIRT1, SIRT3, SIRT6
Column: v1.xml-Table_2-Subtypes

Paper: PMC7385907
